Paper: PMC2844056
Gene lists read by software from the paper's tables and supplementary files (Rummagene). Names were converted to human gene symbols, whatever the organism studied; row order is not kept.

Column: JC-08-17.nxml--Symbol
Caption: significantly down regulated in ER+ cells by Arachidonic acid. These genes are listed in **Table 7**  Peroxisome proliferator-activated receptor (PPAR) pathwaysrelated genes down regulated in ER+ breast cancer cells in Response to AAADCY10ASPNCD36CYP2C19CYP2C8CYP2C9FASNGH1GHRGNASHRASIKBKBIL1R2IL6KRASMAP2K3MAP3K7MED1NCOA3NFKBIEPLCE1PLCL1PRKACAPRKACBPRKAR2BRELRELARRASSMAD4
Genes (29): SMAD4, PRKACB, PRKAR2B, RELA, RRAS, CYP2C8, NFKBIE, IKBKB, ASPN, PLCL1, KRAS, GNAS, GHR, PLCE1, REL, CYP2C19, CYP2C9, NCOA3, HRAS, IL6, MAP2K3, PRKACA, IL1R2, GH1, FASN, MED1, MAP3K7, ADCY10, CD36
